Paper: PMC8745719
Gene lists read by software from the paper's tables and supplementary files (Rummagene). Names were converted to human gene symbols, whatever the organism studied; row order is not kept.

Column: ijms-23-00434.nxml--Mass_Spectrometry
Caption: MS and IHC, or correlation with the histological inflammatory score (HIS) are summarized in **Table 2**  Overview table related to the 10 highlighted proteins. Summary concerning modulated protein expression detected by mass spectrometry (MS/MS) or immunohistochemistry (IHC) and correlated to the histological inflammatory scoring (HIS). “V” means detected by the method or correlated; “X” means not detected by the method or not correlated. * Not significantLAP3DNAJB11MANFLCP1CTSZPTPRCEML4SCARA5EIF3KC1orf123
Genes (11): CTSZ, CZIB, DNAJB11, EIF3K, EML4, LAP3, LCP1, MANF, MTR, PTPRC, SCARA5

Column: ijms-23-00434.nxml--Unnamed_1
Genes (10): CTSZ, CZIB, DNAJB11, EIF3K, EML4, LAP3, LCP1, MANF, PTPRC, SCARA5
